Source: Rummagene, which extracts columns of genes from supplementary tables. Genes are given as human symbols even where the study used another organism, and not in the table's order.

Genes (111): AMER3 ATP1A1 ATP6V1A ATP8A1 B4GALT7 BAG1 BCKDK BCL6B BCO1 BGN BUB1 CALR CAMK1G CAMK2A CARNS1 CBLL1 CCDC88C CCT6A CDC42 CDC42BPG CDK14 CDK20 CDKL4 CDKN2C CHML CRIM1 CX3CL1 CXCL8 DHX36 DNAJA1 ELOB EOMES ERBB4 FANCM FCHO1 FERMT2 FGFR4 FOS FOSL2 FOXE3 FOXN1 FOXP3 FTH1 GABRR1 GATA3 GLI1 GLIS2 HEMK2 HHEX HK1 HLF HPCAL1 HSD17B10 IFNB1 INSIG1 IRS2 JAM3 KATNB1 KCND2 KCNH3 KCNJ1 KCNK6 KCNQ5 KCNS3 KIF21B KIF2B LAMP2 LIPC LYPD6 MAK MBTD1 MFSD2A MORC2 NALF2 NKX2-8 NKX6-3 NOP2 NR4A2 NRG3 NTS NUCLEOLIN PARK7 PDLIM7 PHKG2 PIAS2 PLA2G7 PLEKHG3 PPP2CB RECQL RETREG1 RMDN1 RNF20 SCN1A SCT SLC35D3 SLC37A1 SMAD4 SMURF1 SSH1 TBC1D10A TESC TMEM127 TMF1 TREM2 TRIM17 VBP1 WDFY1 XXYLT1 ZDHHC4 ZNF668 ZSWIM2
Column: 12864_2024_10508_MOESM4_ESM.xlsx-Sheet1-Unnamed_174

Genes (112): AMFR ANAPC11 ATP1A2 ATP6V1B1 ATP8B1 BARD1 BCL10 BCO2 BDH2 BLK BUB1B CAMK2A CAMK2B CC2D1A CCK CCNB1IP1 CCT3 CCT5 CCT6B CDC42BPA CDC5L CDC7 CDK15 CDK5 CDKL5 CDT1 CIB1 CSN2 CXCL9 DCHS1 DHX58 DNAJB11 EP300 ETNK2 FAF2 FERMT1 FES FGGY FIGN FLVCR1 FOSL1 FOXA2 FOXF1 FOXN2 FTHL17 FXR1 GATA4 GC GLI2 GRHL1 HIC2 HK2 HNF1A HPCAL4 HSD17B12 INSIG2 ITGAV JAML KAT14 KCND3 KCNH5 KCNJ11 KCNK9 KCNS3 KCNU1 KIF15 KIF2A KIF2C LANCL1 LIPE LRBA LYPD6B MAP2K2 MCPH1 MMGT1 MPHOSPH8 NARS2 NCOA1 NKX6-3 NPAS4 NR4A3 NRG4 NSUN3 OGN PARP16 PFN4 PIAS4 PIK3R4 PLCB1 PLEKHG5 PPP2R5A RETREG2 RMDN2 RRP8 RUVBL2 SCN2B SLC35E1 SLC37A2 SMARCA4 SSH3 STUB1 SUMO2 TBC1D10B TFPI TNPO1 TRHDE TRIM32 TSNARE1 WDFY3 XYLT1 ZDHHC8 ZNF777
Column: 12864_2024_10508_MOESM4_ESM.xlsx-Sheet1-Unnamed_175

Genes (110): AMHR2 ARIH2 ATP23 ATP6V1B2 ATP8B2 BAZ1A BCL6B BFAR BID BLK BLM CAMK2B CAMK2D CCL1 CCT4 CCT8 CDC40 CDC42BPG CDH13 CDK1 CDK16 CDK6 CDX2 CEBPA CENPE CSTB CYTH1 DHX9 DNER DTX3 EMILIN1 EPAS1 EVI5L FAM20B FBXO7 FERMT2 FEZ1 FIGNL1 FLT1 FLVCR2 FOSL2 FOXB1 FOXF2 FOXN3 FTO GABBR2 GATA5 GJA5 GLI3 GRHL2 HIF1A HNF1B HPGDS HSD17B2 HUNK IQGAP1 ITGB1 JDP2 KAT6A KCNE1 KCNH6 KCNJ12 KCNMA1 KCNV1 KIF1A KIF2B KIF3A LAT2 LIPG LRP4 MAP2K3 MDM2 MIF MRS2 MSGN1 NAV2 NCOA2 NPAS4 NR1H2 NRIP1 NTF3 OSGIN2 PCMT1 PDCD5 PHACTR1 PIKFYVE PIR PLCZ1 PLEKHG6 POPDC1 PPP2R5D RETREG3 RMDN3 SART3 SCN3A SLC35E2B SLC37A4 SMARCB1 STYX SUPV3L1 TBC1D21 TIMP1 TNFAIP3 TNPO3 UBQLN2 UCN2 USP22 VIPR1 WDR45 ZC3HAV1
Column: 12864_2024_10508_MOESM4_ESM.xlsx-Sheet1-Unnamed_176

Genes (108): A3GALT2 AMPD1 ATP2A1 ATP7A ATP8B3 BAZ1B BLM BMP2K BOK CAMK2D CAMK2G CBLC CC2D1A CCL11 CCT5 CCT8L2 CDC7 CDH2 CDK10 CDK18 CDK7 CEBPB CELF3 CFTR CTSC CYTH4 DEAF1 DLX1 DOCK2 ERF EXOC8 FAM20C FAU FERMT3 FHDC1 FLT3 FOXA2 FOXB2 FOXI1 FOXN4 FXN FZD5 GABRA1 GADD45A GATA6 GJA8 GLIS1 GRHL3 HELB HIVEP1 HNRNPU HSD17B3 HSPG2 ICAM1 IDNK IQGAP2 ITGB3 KAT7 KCNE2 KCNH2 KCNH7 KCNJ15 KCNMB1 KCNV2 KIF22 KIF2C KIF3B LAX1 LIPH MAD2L2 MAP2K4 MEP1A MRAP MSH2 NALCN NCOA3 NEIL1 NR1H2 NR1H4 NSD1 NTS PARPBP PDPK1 PHACTR2 PIM2 PLD1 POU2AF1 PPP3CA PREB PRMT7 RPS3 RPTOR SCML4 SCN3B SLC35E4 SLC38A2 SMARCD3 SYNJ1 TBCD TDP2 TIMP2 TOPORS TRIP11 USP33 VAMP2 VIPR2 WIPI1 WNT3A
Column: 12864_2024_10508_MOESM4_ESM.xlsx-Sheet1-Unnamed_177

Genes (106): ACADVL AMPD3 ART5 ATP2A3 ATP7B ATP8B4 BAZ2A BLVRA BMP4 CACHD1 CALR CAMK2G CAMK4 CBLL1 CCL14 CCT7 CDC34 CDH8 CDK1 CDK12 CDK19 CDK8 CDX2 CELF6 CHD1 CPAP CWF19L1 DAB2IP DLX2 DOCK4 E2F8 ERG FANCG FGF1 FHOD3 FLNA FLT4 FOXB1 FOXC1 FOXI2 FOXO1 GABARAP GABRA2 GALNT1 GBP1 GBX1 GJB1 GLIS2 GSC HECTD1 HELQ HIVEP2 HOXA1 HSD17B4 ICAM3 IDS IGF1R ITPR1 JAK2 KCNE3 KCNH8 KCNJ16 KCNMB2 KIF20B KIF23 KIF3A KIF5B LCAT LDB1 LIPI MAML1 MAP2K5 MEP1B MRAP2 MSH6 NCOA7 NEIL2 NIPA1 NR1H4 NR1I2 NUCKS1 OGN PDGFA PHACTR3 PHACTR4 PIM3 PLD2 PPARGC1A PPP3CB PREX1 RRP8 RXRG SAXO1 SCN4A SLC38A3 SLC38A4 SMARCC2 SMARCE1 SYNJ2 TERF2 TMBIM6 TRAIP TSC2 VPS11 WIPI2 WNT10B
Column: 12864_2024_10508_MOESM4_ESM.xlsx-Sheet1-Unnamed_178

Genes (106): ACOT12 ANGPT2 ATP2B1 ATP8A1 ATP9B B3GAT3 BAZ2B BMI1 BMP2K BMPR1A CAD CAMK4 CAMKK1 CBX4 CCL16 CD40 CDC42 CDK10 CDK13 CDK20 CDK9 CDKN2A CDR2L CEP250 CHD1L CHD4 CHTOP CYTH1 DAD1 DEAF1 DLX3 DOK2 ESR1 ETV7 FASTK FHOD3 FLNB FOXB2 FOXD1 FOXI3 FOXO3 FRK GABRA3 GALNT2 GBX2 GCH1 GGA2 GGN GJB5 GLIS3 GSC2 HELZ HLF HOXA10 HSD17B7 IHH IKBKB ITGA7 ITPR2 JAKMIP1 KCNE4 KCNJ1 KCNJ2 KCNMB3 KIF24 KIF3B KIF5C KIT LDB2 LIPM LIPT2 MAP2K3 MAP2K6 MIB1 MSL1 MSTN NCOR1 NEIL3 NIPAL1 NR1I2 NR2C2 OSGIN2 PDGFC PHACTR4 PIK3CA PKMYT1 PLEK2 PPARGC1B PPP3CC PREX2 SASH1 SBDS SCN5A SETD1B SLC38A5 SLC4A11 SOX17 SSRP1 TAB1 TNFAIP8 TRIM11 TWNK ULK1 VPS18 WNT3A ZCCHC14
Column: 12864_2024_10508_MOESM4_ESM.xlsx-Sheet1-Unnamed_179

Genes (105): ANKIB1 APBA3 ATP2B2 ATP8B1 ATR B3GNT4 BBOX1 BMP1 BMPR1A BMPR1B CAMK1D CAMKK1 CAMKK2 CCL17 CCNB1IP1 CDC42BPA CDK12 CDK14 CDK2AP2 CDKL1 CDKN1A CEACAM16 CEP68 CHD2 CHD8 CPEB1 CYTH4 DBF4 DLX4 DPP4 E2F8 ESR2 FASTKD2 FEZF2 FLNB FLNC FOXC1 FOXD2 FOXJ1 FOXO6 FYN GABRA4 GALNT3 GCM1 GDNF GJB6 GLMN GRHL1 GSX1 HELZ2 HMGA1 HOXA13 HSD3B1 IKBKE IPO7 IQGAP1 ITGB1BP1 JAG1 JAKMIP2 KCNE5 KCNJ11 KCNJ3 KCNMB4 KIF27 KIF5B KIF6 KLHL7 LEF1 LONP2 LPCAT3 MAP2K6 MAP3K1 MID1 MTA3 NAMPT NEK6 NIPAL2 NME1 NR2C2 NR2E3 PADI2 PARPBP PDGFD PICK1 PKN2 PLCB1 PLEKHA4 PPP3R1 PRDM16 PSD SAV1 SCN7A SETD2 SETD5 SLC39A14 SLC4A2 SP3 TIGAR TNFSF14 TONSL TRIM13 UNC13D UNG VTI1A ZCCHC2
Column: 12864_2024_10508_MOESM4_ESM.xlsx-Sheet1-Unnamed_180

Genes (102): ANKMY2 APBB1 ATP2B3 ATP8B2 ATRX B4GALNT1 BCO1 BMPR1B BMPR2 CAMK1G CAMKK2 CARS2 CCL19 CDC42BPG CDK13 CDK15 CDK5 CDKL2 CEBPA CFLAR CHD5 CHTF18 CLU CSTF2T DAB2IP DBF4B DMBX1 DSCAM DTX3 ESRRB ETV7 FER FLNC FMN1 FOXD1 FOXD3 FOXJ3 FOXK2 FOXP1 GABRA6 GAK GALNT4 GCM2 GEN1 GJB7 GRHL2 GSX2 HLTF HNF1A HOXA2 HSD3B7 HSPA5 INSR ITGB1BP2 JAKMIP3 KCNF1 KCNH1 KCNJ12 KCNJ4 KCNN2 KIF5C KIF7 KIFC2 KIRREL2 KMT2A LIN7A LPCAT4 LRRK2 MAP3K1 MAP3K11 MID2 MTF2 NBL1 NEUROD1 NIPAL3 NR2E3 NR3C1 NSUN2 PAGR1 PDGFA PDYN PKN3 PKNOX2 PLEKHA5 PLEKHG6 PPP6C PRKCB PSD2 SCN8A SETDB1 SKA1 SLC39A8 SLC4A9 SPI1 TNS2 TRIB1 TRIM17 TSPYL1 USP6NL VTI1B XRCC1 ZFYVE1
Column: 12864_2024_10508_MOESM4_ESM.xlsx-Sheet1-Unnamed_181

Genes (103): ANKZF1 ATP1A3 ATP2B4 ATP8B3 AURKB B4GALNT3 BCO2 BMPR2 BMX CAMK2A CARS2 CASK CCL2 CDC7 CDK14 CDK16 CDK6 CDKL3 CEBPB CFTR CHD6 CUL4A DAD1 DCP1A DHX29 DMC1 DND1 DUSP3 EGR2 ESRRG FES FEZF2 FMNL1 FOXD2 FOXE1 FOXK1 FOXP2 FOXS1 GABRB1 GALK1 GATA2 GFI1 GGCT GJC3 GRHL3 GTF2I HNF1B HOXA3 HSP90AB1 HSPA8 HSPBAP1 INSRR ITSN1 KAT2B KCNG1 KCNJ1 KCNJ15 KCNJ5 KCNN3 KIF6 KIFC1 KIFC3 KYAT1 LGALS8 LNX1 LRP6 LRRC38 LSG1 MAP3K11 MAP3K13 MBOAT4 MME MYOD1 NCAPG2 NFE2L2 NIPAL4 NR3C1 NR4A2 NUDT16 NUTF2 PARK7 PDGFC PENK PLEC PLEKHA8 PLK2 PPP2R5A PPTC7 PRKN PSD3 SCN9A SH2B2 SKA2 SLC41A1 SLC5A1 STAT1 THUMPD3 TNS3 TRIM21 UHRF1 VPS9D1 XK ZFYVE16
Column: 12864_2024_10508_MOESM4_ESM.xlsx-Sheet1-Unnamed_182

Genes (106): ANPEP ATP2C1 ATP8B4 AVPR1A AXL B4GALNT4 BFAR BMX BPI BPNT1 CAMK2B CASK CCL20 CCT6A CDK1 CDK15 CDK18 CDK7 CDKL4 CEBPD CHCHD3 CHD7 CUL7 DBF4 DCP1B DHX34 DMRT1 DVL2 EIF2A ETS1 FAU FGFR1 FMNL2 FMNL3 FOXD3 FOXE3 FOXK2 FOXL1 FOXP3 GABRB2 GATA3 GCK GHR GJD2 GLI1 GSC GTF2IRD1 HAND1 HNRNPU HOXB1 HSPA1L HSPA9 IDH1 IPMK ITSN2 KCNA5 KCNG2 KCNJ16 KCNJ2 KCNJ6 KCNN4 KIF7 KRAS KRIT1 KYAT3 LNX2 LRRC3C LRRCC1 MAEA MAP3K14 MAP3K2 MCM3 MMP11 MYOG NAT10 NDP NFIA NR4A2 NR4A3 NYNRIN ORAI2 PARD6A PARP1 PDGFD PGF PLEKHF1 PLEKHG3 PLK3 PPP2R5B PRPF6 PSPH RAB3GAP1 SCNN1A SH2B3 SLC41A3 SLC5A4 SMC3 STAT3 TRIM23 TRMT2A UBASH3B UBE2O USP15 WHAMM YKT6 ZFYVE19
Column: 12864_2024_10508_MOESM4_ESM.xlsx-Sheet1-Unnamed_183

Genes (104): ANTXR1 ATP2C2 ATP9B B4GALT2 BAG3 BLM BPIFA2 BPTF BRAF CAMK2D CCL28 CCT6A CCT6B CDK10 CDK16 CDK19 CDK8 CDKL5 CEBPG CHD9 CHIA CUL9 DBF4B DDX3X DMRT2 DVL3 EIF3A ETS2 FGFR2 FMNL3 FMR1 FOXE1 FOXF1 FOXM1 FOXP4 FOXS1 GABRB3 GATA4 GJD4 GK GLA GLI2 GSC2 GTF3A HECTD1 HOXA1 HOXB13 HSF1 HSP90AB1 HSPBP1 HSPE1 IDH2 IPPK JAG1 KCNG3 KCNJ2 KCNJ8 KCNQ1 KIFC1 KYNU LHPP LRRC38 LRRK2 MAP1A MAP3K15 MAP3K7 MCM4 MCOLN2 MKRN2 MMP13 MYOT NANOG NAT9 NENF NFYB NR4A3 NR5A2 OGG1 ORAI3 PBXIP1 PDYN PKN1 PLEKHF2 PLEKHH2 PMCH PNCK PPP2R5D PSMC3IP PTEN RAB3GAP2 SCNN1B SHANK2 SLC45A1 SLC6A9 SNCA STAT5B TRIM24 TYW3 UBE2Z UBLCP1 VPS72 XPO1 ZFYVE26 ZZEF1
Column: 12864_2024_10508_MOESM4_ESM.xlsx-Sheet1-Unnamed_184

Genes (102): ACP5 ANTXR2 AP1G2 ATP4A ATR B4GALT3 BAG4 BLVRA BRAF BRSK2 CAMK2G CCL4 CCT6B CCT8 CD1E CDK12 CDK18 CDK20 CDK9 CENPC CENPE CHDH CHL1 DCP1A DDRGK1 DENND1A DMRT3 ECM1 EIF4ENIF1 ETV1 FGFR3 FN1 FOXE3 FOXF2 FOXN1 FOXQ1 FRG1 GABRD GATA5 GK5 GLB1 GLI3 GLRA1 GSX1 HAND1 HAND2 HOXA10 HOXB2 HSP90B1 HSPD1 HSPH1 IDH3G IRAK2 KCNG4 KCNIP1 KCNJ3 KCNJ9 KCNQ3 KIAA1614 KIF16B KRAS LDB1 LRRC3C LTF MAP1LC3A MAP3K19 MAP4K2 MCM6 MCOLN3 MMP15 NAP1L1 NF2 NHERF1 NHLH2 NODAL NR5A2 NR6A1 OSGEP OTOP1 PAN3 PDCD11 PENK PLS1 PLTP PNOC PPP2R5E PPP6R1 PRKAA2 PTP4A1 PTPN14 RAB3IL1 RAG1 SCNN1G SLC45A2 SLC9A5 SPAG5 STK4 TRIM25 UCHL5 WRAP53 XPO6 ZFYVE28
Column: 12864_2024_10508_MOESM4_ESM.xlsx-Sheet1-Unnamed_185

Genes (105): ANXA1 AP1M2 ATP7A ATRX B4GAT1 BBS10 BMI1 BRAP BRSK2 BTAF1 CAMK4 CCL5 CCT8 CCT8L2 CDK13 CDK19 CDK5 CDKAL1 CENPF CFAP45 CHEK1 CHM CLU DCP1B DCPH1 DENND1B DMRTA1 EDA EGR2 EIF4G2 ETV2 FGFR4 FOXF1 FOXI1 FOXN2 FRG1 FRMD3 GABPA GABRE GATA6 GKAP1 GLCE GLIS1 GLRA2 GTF2B HDX HOXA13 HOXC11 HSF1 HSPA6 HYOU1 IDO1 ITK KCNH1 KCNIP3 KCNJ4 KCNK1 KCNQ5 KDM4A KIF11 LAMA1 LHPP LONP2 LRRFIP2 LXN MAGT1 MAP3K2 MAPK6 MAPRE3 MFN1 MMP16 MNT NAP1L4 NIF3L1 NISCH NPPA NR6A1 NRF1 OTOP2 P2RX1 PARN PER1 PGF PLS3 PNPLA1 PNPLA3 POMC PPP4R3A PRKACA PTP4A2 PXN RABEP1 RAF1 RAG2 SEC61A1 SLC45A3 SLC9A8 SNAP29 SPAG6 TAF4 TRIM33 UMODL1 XPO7 YEATS4 ZFYVE9
Column: 12864_2024_10508_MOESM4_ESM.xlsx-Sheet1-Unnamed_186

Genes (101): ANXA10 AP1S1 ATG2A ATP7B AURKB BBS12 BMP1 BRCA1 BTAF1 BTK C1GALT1C1 CAMKK1 CCNA1 CCT8L2 CDC25B CDC34 CDK14 CDK20 CDK6 CDKL1 CFTR CHMP3 CHORDC1 CPAP DDX3X DENND2A DLGAP3 DMRTA2 EDN1 ELAVL1 ELOB ETV3 FGGY FOXF2 FOXI2 FOXN3 FRMD5 GABPB1 GABRG1 GATAD2B GLIPR2 GLIS2 GLRA3 GLYCTK GTF2IRD1 HELT HOXA2 HOXC4 IDO2 IFIH1 ITPK1 KCNH2 KCNIP4 KCNJ5 KCNK10 KCNS3 KIF13B KIF15 LANCL2 LTA4H LY6E LYN MAP1LC3A MAP3K20 MAPK7 MCOLN2 MFN2 MMP17 MXD3 NCAPH NKX2-5 NPHS1 NPY NRF1 ONECUT2 OTOP3 P2RX3 PARS2 PIAS1 PMCH PNPLA2 POF1B PON1 PREB PRKACB PRL PTPA RABEP2 RALY RANGRF RFFL SAXO6 SLC10A1 SLC24A1 SLC45A4 SNAP47 SPAST TAF4B TRIM36 XPOT ZNHIT1
Column: 12864_2024_10508_MOESM4_ESM.xlsx-Sheet1-Unnamed_187

Genes (100): ALS2CL ANXA11 AP2A1 ATP13A2 ATP8A1 AXL BCKDK BMPR2 BRD1 BTK BUB1 CAMKK2 CCNB1 CDC34 CDC42 CDK15 CDK5 CDK7 CDKL2 CEP290 CHD1 CHMP4A CHPF CHUK CTDSP1 DENND1A DENND2D DMRTB1 EDN2 ELAVL3 ETV4 FAF2 FHIT FKBP10 FOXI1 FOXI3 FOXN4 FSCN1 GABRG2 GATA2 GCH1 GNE GOLGA5 GPBP1 GTF3A HES1 HOXA3 HOXD1 IFI30 IGHMBP2 ITPKC KCNH3 KCNJ6 KCNK12 KCNU1 KIF14 KIF1A LAPTM4B LCP1 LTF LY6H MAP2K2 MAP3K21 MAPK8 MCOLN3 MLH1 MMP19 MNT NCOA1 NDUFS2 NKX6-2 NLK NME8 NRG1 ONECUT2 ONECUT3 P2RX4 PCIF1 PIAS2 PKP3 PNOC PPP1R9A PPT1 PREX2 PRKAG3 PSPN PTPDC1 RABGAP1 RAP2C RCC1 RNF10 SAT2 SLC10A2 SLC24A2 SLC46A1 SOCS2 STMN2 TAF7 TRIM37 URI1
Column: 12864_2024_10508_MOESM4_ESM.xlsx-Sheet1-Unnamed_188

Genes (100): ANXA13 AP2S1 AP3M1 ATP8B1 AVIL BBS10 BDH2 BRSK2 BUB1 BUB1B CARS2 CCNB2 CDC42 CDC42BPA CDK16 CDK6 CDK8 CDKL3 CEP55 CHD1L CIT DENND1B DENND3 DMTF1 DUSP12 EFNA2 EOGT ETF1 ETV5 FBXO7 FICD FKBP5 FOXI2 FOXJ1 FOXO1 FSCN3 GABRG3 GATA3 GCM1 GLRB GPD1L GRHL1 GRK2 HES5 HOXB1 HOXD3 IL4I1 INO80 JAK1 KCNH5 KCNJ8 KCNK13 KCNV1 KIF20A KIF22 LBP LDLR LVRN LYAR MACROH2A1 MAP3K3 MAPK8IP1 MAVS MCU MMP2 MORC2 MXD3 NCOA2 NLRP3 NR2E1 NRG2 ONECUT3 OSR2 P2RX5 PANX1 PDE12 PITX1 PLK1 POMC PPP1CA PPP1R9B PREX1 PRKAG2 PRKCA PTH PTPMT1 RABGAP1L RBBP8 RNF125 SAMTOR SFN SGSM3 SLC10A4 SLC24A3 SLC4A1 SPSB1 STMN4 TBX20 TRIM4 USP14
Column: 12864_2024_10508_MOESM4_ESM.xlsx-Sheet1-Unnamed_189

Genes (101): ANXA2 APH1A ATP6AP1 ATP8B2 BBS12 BLK BMX BSN BUB1B CASK CCDC88A CCNB3 CDC42BPA CDC42BPG CDK18 CDK7 CDK9 CDKL4 CER1 CHD2 CKM CKS2 DENND2A DENND4A DNA2 DRC11 DUSP18 EFNA3 ETV6 EXOSC4 FKTN FOXI3 FOXJ3 FOXO3 FSD1 FST FUT1 FZD5 GABRP GATA4 GDA GPHB5 GRHL2 GRIA1 GRK3 HAND2 HES6 HOXB13 HSF2 IMPDH1 JAK2 KCNH6 KCNJ9 KCNK15 KCNV2 KIF23 KIZ LDLRAP1 LYPD1 MAEA MALT1 MAP3K4 MAPKAP1 MBD2 MCUB MMP20 MORC3 NCOA5 NKX6-2 NOP58 NR2F1 NRG3 OSR2 OTUB1 OTX1 P2RX6 PGBD5 PITX2 PKD1 POPDC1 PRKCB PRKCD PRKCE PRKCI PSRC1 PTHLH PTPN1 PTPN2 RABGEF1 RBPMS RNF167 SIRT6 SLC11A1 SLC24A4 SLC4A10 SPSB4 STMND1 STRN3 TBX3 TRIM41 VIL1
Column: 12864_2024_10508_MOESM4_ESM.xlsx-Sheet1-Unnamed_190

Genes (102): ANXA4 ATP8B3 BAIAP2 BCKDK BLM BPNT1 BRK1 BTBD9 CAT CCNC CDC42BPG CDC7 CDK19 CDK8 CDKL1 CDKL5 CERCAM CHD5 CKMT2 CLEC12B COMMD1 DENND2D DENND4C DNASE1 DRC11L EFNA5 EVX1 FBP2 FLT1 FOXJ1 FOXK1 FOXO4 FYN FZR1 G3BP1 GABARAP GABRQ GATA5 GIPR GLRA1 GREM1 GRHL3 GRIA2 GRK4 GYS1 HDAC1 HESX1 HOXB2 IKZF1 IYD JAK3 KCNH7 KCNK1 KCNK2 KIF27 KSR1 LPIN1 LPL LYPD6 MAP3K7 MAPKAPK2 MASP1 MCL1 MFSD2A MKRN2 MMP24 MORC4 NELFA NOTCH2 NR2E1 NR2F6 NRG4 OTX1 OTX2 P2RX7 PATZ1 PIF1 PKD2 POPDC1 POU1F1 PRKCD PRKCE PRKN PRL PSAP PTN PTPN11 PTPN6 RAB11A RACGAP1 RCOR2 RNF181 SLC12A1 SLC24A5 SLC4A3 SOAT2 STAP1 STRBP SYTL1 TBX5 TRIM47 WDTC1
Column: 12864_2024_10508_MOESM4_ESM.xlsx-Sheet1-Unnamed_191

Genes (99): ANXA6 ATP8B4 BET1L BLK BLVRA BPTF BTK CACHD1 CBR3 CCND1 CDC42SE2 CDC7 CDK1 CDK20 CDK9 CDKL2 CDKN2B CGGBP1 CHD6 CLCN3 CLTC CYTH3 DENND3 DENND5A DNMT1 EFNB1 EVX2 FLT3 FOXJ3 FOXL1 FOXO6 G6PC2 GABRR1 GAS2 GATA6 GGN GPC1 GRHL1 GRIA3 GRK5 GSC HDAC5 HEY1 HNRNPA3 HOXC11 IKZF2 JMJD4 KATNA1 KCNH8 KCNK10 KCNK3 KDR KIFC2 LAPTM4B LPIN2 LRP4 MAP3K8 MAPRE1 MASP2 MBIP MDM2 MMGT1 MMP25 MRAS NEUROD1 NPM1 NR2F1 NTF3 OTX2 OVOL1 OVOL2 PCBP2 PEX5L PIAS3 PIWIL1 PKD2L1 POU4F1 PRKCE PRSS22 PSD PSPN PSTPIP1 PTPN13 PTPRH PYY RALBP1 RERE RGS14 RNF20 SLC12A2 SLC4A5 SNAP25 STAT3 SYT11 TAF10 TCF21 TNFAIP1 TRIM55 WFDC1
Column: 12864_2024_10508_MOESM4_ESM.xlsx-Sheet1-Unnamed_192

Genes (100): ANXA7 ATP9B BLM BMP2K BRAF C1GALT1 CACHD1 CAD CBR4 CCND3 CCNT1 CDK1 CDK10 CDK5 CDKL1 CDKL3 CDS1 CHD7 CHKA CHML CLCN4 CNKSR2 DENND4A DENND5B DNMT3A EFNB2 ESYT1 EWSR1 FLT4 FOXK1 FOXM1 FOXP1 GAS2L1 GBX1 GC GLMN GPR150 GRHPR GRIA4 GRK7 GSC2 GTF2B HDAC6 HEY2 HNRNPC HOXC4 IKZF3 INPP5J JMJD6 KATNAL1 KCNJ1 KCNK12 KCNK5 KIT LAT LONP1 LPIN3 LRP6 MAP3K9 MARCKS MBTPS1 MCF2 MECP2 MGAT1 MMP27 MRS2 MSH2 NEUROG1 NR0B1 NR2F6 NTS OVOL2 PATZ1 PAX1 PDLIM2 PIEZO1 PIWIL2 PKD2L2 PPARA PRKCH PSD2 PSENEN PTH PTPN14 PTPRD QRFP RAG1 RALGAPA1 RNF34 RRP1B S100A8 S1PR2 SLC12A4 SLC4A7 STX10 TAOK1 TCF23 TMC1 TNPO2 TRIM56
Column: 12864_2024_10508_MOESM4_ESM.xlsx-Sheet1-Unnamed_193

Genes (102): ANXA8 ATXN3 BMP2K BMPR1A BRAP C2CD5 CAD CALN1 CCNE1 CCT6A CDC42SE2 CDK10 CDK12 CDK6 CDKL2 CDKL4 CDS2 CHD9 CHMP1A CIB1 CLCN5 CNOT9 DENND4C DENND6A DNMT3B EGF EXOC8 EZH2 FOXL1 FOXN1 FOXP2 FPGT GAS2L2 GBX2 GJA5 GPR22 GRID1 GRM6 GSK3B GSX1 GTF2H2 HDX HEYL HLTF HNRNPK HOXD1 IKZF5 INPPL1 KATNAL2 KCNAB1 KCNJ11 KCNK13 KCNK6 KSR1 LAX1 LPL LRRK2 MAP4K2 MARVELD3 MBTPS2 MCF2L2 MDN1 MED12 MGAT4B MMP28 MTG1 NALCN NFATC2 NR1D1 OGN OVOL1 PAX1 PAX5 PIEZO2 PMS1 PPARD PPP3CC PRKCI PSD3 PSMA3 PSMC3IP PTHLH PTPN18 RABEP1 RAG2 RAI14 RALGAPA2 RNF4 RSF1 SAXO2 SCRT1 SLC12A5 SLC4A8 STX11 TBCA TCF3 TMC2 TRIM58 TSPAN4 USP22 USP33 WFDC2
Column: 12864_2024_10508_MOESM4_ESM.xlsx-Sheet1-Unnamed_194

Genes (97): ANXA9 AZU1 BMPR1A BMPR1B BRCA1 CALN1 CAMK1D CCNE2 CCT6B CDK12 CDK13 CDK7 CDKL3 CDKL5 CEPT1 CHDH CHMP4A CIB1 CLCN6 CNST DENND5A DLC1 DNTT EGFL6 EVI5L FBXL19 FOXM1 FOXN2 FOXP3 FRK FUNDC2 GAS2L3 GCM1 GJA8 GRID2 GRM7 GSX2 GUCY2C GYG1 HELT HHEX HNRNPLL HOXD3 HSP90AB1 INSM1 KCNAB2 KCNJ12 KCNK15 KCNK9 KIF11 KSR2 LCK LRRC30 LYRM4 MAP4K3 MAVS MCL1 MEOX1 MEP1A MMP7 MTG2 NFIA NIPA1 NR1H2 OSGIN2 PARP12 PATZ1 PAX5 PAX6 PEX1 PKD2 PMS2 PPARGC1A PRKCQ PSEN1 PSMD14 PTAFR PTN PTPN20 RABEP2 RALGAPB RCSD1 RFFL RNF40 RUNX1T1 SLC12A6 SLC5A12 SPAG8 STX12 TBX2 TCF7L2 TERF1 TMCO1 TRIM62 WFDC3 XPO5 ZDHHC18
Column: 12864_2024_10508_MOESM4_ESM.xlsx-Sheet1-Unnamed_195

Genes (100): AOAH BACE1 BMPR1B BMPR2 BRD1 CA10 CAMK1D CAMK1G CCNG2 CCT8 CDK13 CDK14 CDK8 CDKL4 CENPE CERK CHEK1 CHMP4B CLCN7 CNTLN CUL4A DENND5B DNAJA1 DNTTIP1 ELMO2 EXOC8 FERD3L FOXN1 FOXN3 FOXP4 FYN GAS7 GCM2 GGA2 GJB1 GRIK1 GRPEL1 GTF2I GUCY2D HBQ1 HES1 HIC2 HNRNPM HSF2 HSPA1L INSM2 KCNJ15 KCNK2 KCNMA1 KDM1A KIF12 KPNA2 LATS2 LRRC38 LRRC39 MAD2L1 MAP4K4 MCUB MEF2A MEP1B MITD1 MMP8 MTIF2 NFKB1 NIPAL1 NR1H4 PARP2 PARPBP PAX6 PAX9 PEX6 PKD2L1 PNLDC1 PPARGC1B PRKCZ PSME2 PTPN21 PXDC1 PYY RALGPS1 RDX RETNLB RHAG RNF10 RNF20 RNF44 RUVBL1 SCRT1 SLC12A7 SLC5A2 SPEF1 STX16 TGFB1I1 THAP11 TMEM175 TPGS1 TRIM63 WFDC8 YIPF1 ZDHHC4
Column: 12864_2024_10508_MOESM4_ESM.xlsx-Sheet1-Unnamed_196

Genes (102): AOC1 BACE2 BMPR2 BMX BRSK2 CA12 CAMK1G CAMK2A CCNI CCT8L2 CDK14 CDK15 CDK9 CDKL5 CERKL CFAP45 CHMP4C CHORDC1 CLK1 CNTNAP2 DCAF12 DENND6A DNAJA2 DRAP1 DRC4 EMP2 FEV FLNA FOXN2 FOXN4 FOXQ1 GAK GBP1 GFI1 GJB5 GRIK2 GSS GTF2IRD1 HCK HDAC6 HES5 HIF1A HSPBP1 IKZF1 ILF3 IRF1 ITPR3 KCNJ16 KCNK3 KCNMB1 KDM1B KIF13A KPNA6 LMTK2 LRBA LRRC2 LRRC3C LRRC40 MAG MAP4K5 METAP1 MGAT5 MLKL MMP9 MYO19 NIPAL2 NIPBL NR1I2 PALS1 PAX9 PBX3 PCSK9 PIGV POLA1 PRDM16 PRKD1 PSMC4 PSME3 PTPN22 QRFP RACGAP1 RALGPS2 RHBG RNF125 RNF34 RNF7 RUSC1 RYBP RYR1 SCG2 SLC12A8 SLC5A3 STX17 TBX2 THRAP3 TMEM37 TPPP TPX2 TRIM68 WFIKKN2 ZBTB1 ZDHHC8
Column: 12864_2024_10508_MOESM4_ESM.xlsx-Sheet1-Unnamed_197

Genes (100): AOC2 BLM BMX BRAF BSN CA14 CAMK2A CAMK2B CCNJL CDC34 CDK15 CDK16 CDKL1 CDKN3 CERS3 CFTR CHST15 CHUK CLK2 COL1A1 DFFA DGCR8 DNAJB2 DRGX ENG FEZF1 FOXN3 FOXO1 FOXR1 GALK1 GBP1 GCN1 GGA2 GJB6 GLI1 GRIK3 GSTA4 GTF3A HEPH HES6 HIPK1 HIVEP1 HSPD1 IKZF2 IRF2 KCNJ2 KCNK5 KCNMB2 KDM2A KHDRBS1 KIF13B KRIT1 LONP2 LRP4 LRRC8A LRRIQ4 MAP3K11 MAPK1 METAP1D MORC1 MPP7 MSH2 MYCBP2 MYO1E NANP NIPAL3 NKAP NR4A2 PBX3 PDGFA PGR PLOD3 POLB PRDM5 PRKDC PSMC5 PTPA PTPN23 RABEP1 RANBP3 RAPGEF6 RHCE RNF167 RNF40 RYR2 SAP18 SCIN SEMA3C SLC13A1 SLC5A5 SMURF2 STX18 THAP11 TMEM38A TP53BP1 TPPP3 TRIM72 TUBGCP6 XIAP ZBTB14
Column: 12864_2024_10508_MOESM4_ESM.xlsx-Sheet1-Unnamed_198

Genes (99): AOX1 BLMH BRAF BRSK2 BTBD9 CA3 CAMK2B CAMK2D CCNK CDC42 CDK16 CDK18 CDKL2 CERS4 CFAP44 CHD1 CHUK CISD2 CLPB COL1A2 DGKI DNAJB6 DTNB ENPP1 ERCC2 FHL2 FOXN4 FOXO3 FOXR2 GC GCK GEMIN4 GJB7 GLI2 GNB3 GRIK4 GSTM3 HAND2 HEPHL1 HESX1 HIPK2 HIVEP2 IKZF3 IRF4 KCNJ3 KCNK6 KCNMB3 KDM3A KDM4A KIF14 LRRC8B LRRK2 MAD2L2 MAP3K13 MAPK10 METAP2 MORC2 MRPS31 MSN MYO9B MYOZ1 NIPAL4 NISCH NKX2-5 NLRP6 NOCT NR4A3 PDGFC PGR PHOX2B POLD3 POMGNT1 PRKCB PRKG1 PTPN3 RAB3GAP1 RABEP2 RAD54L2 RANBP3L RASA2 RHCG RNF181 RPS27A RYR3 SAP30 SDCCAG8 SEMA3E SLC13A2 SLC5A6 STUB1 STX1B TMEM38B TP53BP2 TPR TRIML1 VAPA YWHAB ZBTB1 ZBTB25
Column: 12864_2024_10508_MOESM4_ESM.xlsx-Sheet1-Unnamed_199

Genes (99): APBA3 BMP1 BRSK2 BSG BTK CA4 CAMK2D CAMK2G CCNL1 CDC42BPA CDK18 CDK19 CDKL3 CERS5 CFD CHD1L CIT CITED1 CLPX COL3A1 DLC1 DNAJC10 DUS2 EPGN FBXO7 FHL5 FOXO1 FOXO4 GABPA GCSAM GEMIN5 GJC3 GK GLI3 GRIN2A GYG1 HDX HERC2 HEY1 HIPK3 HLF IFT54 IKZF5 IPO7 IRF5 KCNJ4 KCNK9 KCNMB4 KDM4B KIF16B LONP2 LRRC8C LSG1 MAML1 MAP1LC3A MAPK15 MASP1 MDP1 MINDY2 MORC3 MVP MYH9 NAV2 NCAPG2 NOC3L NOXO1 NR5A1 NT5DC2 ORAI2 PDGFD PHB2 PHOX2B PITX1 POLG PRKDC PRKG2 PTPN4 PYGB RAB3GAP2 RANGAP1 RASA4B RECQL RETNLB RNF20 RYR1 SAP30L SCAMP3 SCN10A SEMA3G SETD3 SLC13A3 SLC5A7 STX2 TMEM63A TP73 TRAF3IP2 TRIML2 ZBTB14 ZBTB32
Column: 12864_2024_10508_MOESM4_ESM.xlsx-Sheet1-Unnamed_200

Genes (99): APOA2 BPGM BTAF1 C1GALT1 CA5A CAMK2G CAMK4 CCNY CDC42BPG CDK19 CDK20 CDKL4 CERS6 CFI CHD2 CKM CLCN5 CMPK1 COMP DNAJA3 DNAJC15 E2F3 EPHA7 FEM1C FIGLA FOXO3 FOXO6 GABPB1 GGA3 GIT1 GJD2 GK5 GLIS1 GRIN2B HELT HEY2 HHIP HK1 HLX INSM1 IRF6 KCNJ5 KCNMA1 KCNN2 KDM4C KIF18A LAMTOR1 LRRC8D LRRK2 MACROH2A1 MAP2K3 MAPK3 MCL1 MCM3 MGLL MINDY3 MORC4 MRPL12 MYO1D MYOC NAV3 NDUFS2 NEDD4 NPM1 NR5A2 NT5DC4 ORAI3 PASK PDYN PITX1 PLAG1 POLL PPIL1 PRKX PROX1 PTPN5 PYGM RABEP1 RAP1GAP RASAL1 RNF34 RUVBL2 RYR2 SCAI SCG2 SCN11A SEMA4A SHROOM1 SLC17A8 SLC5A8 SPOP STX3 TMEM63B TRAF6 TRIB1 TRIM36 TRIP12 ZBTB25 ZBTB39
Column: 12864_2024_10508_MOESM4_ESM.xlsx-Sheet1-Unnamed_201

Genes (100): APAF1 BPHL BST2 BTK C2CD5 CA5B CAMK4 CAMKK1 CCNYL1 CDC7 CDK20 CDK5 CDKL5 CFLAR CHAT CHD5 CKMT2 CLDN1 CNNM1 CORO1C DNAJC19 DNAJC3 E2F4 EPHB2 FLI1 FOXO4 FOXP1 FRS2 GATA2 GIT1 GJB6 GJD4 GKAP1 GLIS2 GRIN3A HAND2 HES1 HEYL HIF1AN HK2 HMX1 INSM2 IRF7 KCNJ6 KCNMB1 KCNN3 KDM5A KIF18B LPCAT1 LRRK1 LSG1 MAP2K6 MAPK4 MCM4 MCOLN2 MEF2D MGME1 MINDY4 MPI MYO7A NANOS2 NBEA NEDD4L NKIRAS1 NPM2 NRIP1 OTOP1 PDP2 PENK PHF12 PLAG1 PLAGL1 POLM PRP4K PRPF6 PTPN9 QTRT1 RABEP2 RAP1GAP2 RASGRP1 RNF4 RYR3 SCN1A SDR16C5 SEC61A2 SEMA3C SEMA4F SHROOM2 SLC18A1 SLC5A9 SMC4 STUB1 STX4 TMEM63C TRIB2 TRIM31 TTLL1 UBE2A ZBTB32 ZFP90
Column: 12864_2024_10508_MOESM4_ESM.xlsx-Sheet1-Unnamed_202

Genes (99): APEX2 BPNT1 BUB1 CA6 CAMKK1 CAMKK2 CCAR2 CD109 CDK1 CDK5 CDK6 CENPE CHD6 CHEK1 CLCN3 CLDN2 CNNM2 COTL1 DNMT3L E2F5 EPO FOS FOXO6 FOXP2 FRS3 GATA3 GJB6 GLI1 GLIS3 GLRA1 GLYCTK GSDMD HELT HES5 HHEX HMX2 HNF4G HUNK IRF1 IRF8 KCNJ8 KCNMB2 KCNN4 KDM5B KIF19 LPCAT2 LRRK2 MAP3K1 MAPK6 MCM3 MCM6 MCOLN3 MFF MINPP1 MIPEP MSRB2 MYPN NBEAL2 NET1 NKIRAS2 NOCT NR1H2 NSD1 NUTF2 OTOP2 OTUB1 PGF PGP PLAGL1 PLCD1 POLN POU2F3 PRRX1 PSKH1 PTPRA RABGAP1 RAP1GDS1 RLBP1 RNF40 SCN10A SCN2B SEMA3E SEMA4G SERTAD2 SHROOM3 SIRT6 SLC18A2 SLC6A1 SOAT2 STX5 TOR1A TPCN1 TPI1 TRIM24 TRIM32 TTLL11 UBE2B ZBTB39 ZGPAT
Column: 12864_2024_10508_MOESM4_ESM.xlsx-Sheet1-Unnamed_203

Genes (102): APIP BST1 BUB1B CA10 CA7 CAMKK2 CARS2 CD40LG CDK10 CDK6 CDK7 CDKN1A CFTR CHD7 CHKA CHUK CLCN4 CLK2 CNNM3 CPNE3 DOCK1 E2F6 EPS8L1 FOSL1 FOXP1 FOXP3 GAS6 GATA4 GLI3 GLRA2 GMFB GMPPA GRHL1 HCN1 HES1 HES6 HIC2 HMX3 HRG IDNK IRF2 IRF9 KCNJ9 KCNMB3 KCNQ1 KDM5C KIF1B LPAR4 LPL LYN MAP3K11 MAPK7 MCM4 MCU MFN1 MFSD1 MME MPPE1 MTR NBR1 NCF1 NGEF NOVA2 NR5A1 NRAS NUCKS1 OTOP3 PARD6A PATZ1 PHOSPHO2 PLEKHA3 PMCH POLR1A POU2F3 POU3F2 PTPRB PTPRT RABGAP1L RAPGEF1 RIOK1 RNF44 RPE65 SCN11A SCN3A SEMA3G SEMA5B SETD3 SHROOM4 SLC1A1 SLC6A11 ST3GAL2 STX6 TAP2 TOR3A TPCN2 TRAF6 TRIM35 TRIM68 TTLL12 UBE2C ZFP90 ZNF10
Column: 12864_2024_10508_MOESM4_ESM.xlsx-Sheet1-Unnamed_204

Genes (102): APLP2 BTAF1 CA12 CA8 CARS2 CASK CDC20B CDK12 CDK7 CDK8 CDKN1B CDKN2A CHD1 CHD9 CHM CIT CLCN5 CLN6 CNNM4 CRADD DOCK10 E2F7 ERAP1 FOSL2 FOXP2 FOXP4 GATA5 GLRA3 GLYR1 GNB3 GNE GRHL2 GSK3B HCN2 HES5 HESX1 HIF1A HNF1A IDE IGF1R IRF4 IRX1 KCNK1 KCNMB4 KCNQ3 KDM6A KIF1C LRP1 LTF MAK MAP3K2 MAPK8 MCM6 MCUB MFN2 MID1 MMEL1 MRE11 MYCBP2 NEDD9 NGF NR5A2 NSF NUCLEOLIN NXF1 P2RX1 PCBP2 PKN1 PLPP1 PNOC POLR1B POPDC1 POU3F2 POU4F1 PTPRD PURA PXK RACGAP1 RAPGEF2 RIOK2 RNF7 RPS6KC1 SCN1A SCN3B SEMA4A SEMA6A SFMBT1 SLC1A2 SLC6A12 SLC6A2 STT3B STX7 TLR1 TRIM39 TRIP4 TRPA1 TTLL4 TXNIP UBE2D2 VPS4A ZGPAT ZNF133
Column: 12864_2024_10508_MOESM4_ESM.xlsx-Sheet1-Unnamed_205

Genes (99): APOA1 BTD CA14 CA9 CASK CAT CDC42 CDK13 CDK8 CDK9 CDKN2D CHD1L CHDH CHPT1 CKAP5 CLCN6 CNOT9 COASY CREB1 DOCK11 E4F1 ERBB2 FOXA2 FOXP3 FOXQ1 GATA6 GMFB GNPTAB GRHL3 GSN HCN3 HES6 HEY1 HIVEP1 HNF1B IFIH1 IKBIP IRF5 IRX2 JCHAIN KCNK10 KCNN2 KCNQ5 KDM7A KIF20A LRP1B LY96 MAP2K2 MAP3K7 MAPK9 MFN1 MID2 MLH1 MMP11 MRPL44 MYT1L NALCN NCOA2 NEFH NPM1 NSD2 NUGGC P2RX3 PADI2 PCBP2 PDLIM2 POLR2B POMC POU4F1 POU4F2 PPM1D PPP6R1 PTPRE PURB RAB35 RACK1 RAPGEF3 RIOK3 RS1 SCN2B SCN4A SEMA4F SEMA7A SFMBT2 SLC1A3 SLC6A13 SMURF2 SNCA STX8 TLR6 TMTC1 TRIM50 TRPC1 TTC8 TTLL5 UBB UBE2D4 ZNF10 ZNF134
Column: 12864_2024_10508_MOESM4_ESM.xlsx-Sheet1-Unnamed_206

Genes (100): APOA4 CA3 CABP2 CACHD1 CBR3 CCDC80 CDC42EP2 CDK14 CDK9 CDKL1 CHD2 CHEK1 CHST1 CIB1 CLCN7 CLK1 CNR1 CPS1 CRKL DOCK2 EBF1 ERBB3 FOXB1 FOXP4 FOXR1 GBX1 GLRB GNA13 GPHN GSC HAP1 HCN4 HESX1 HEY2 HIVEP2 HOXA1 IKBKB IKZF4 IRF6 IRX3 KCNK12 KCNN3 KCNS3 KDM8 KHDRBS1 KIF20B LRP2 MAG MAP2K3 MAP4K2 MAPKAPK2 MFN2 MIGA1 MMP13 MORC2 MTM1 NANOS1 NCOA3 NEK6 NMUR2 NR0B2 NUCKS1 NVL P2RX4 PAGR1 POLR2E POU4F2 POU4F3 PPM1E PRKCE PSMA3 PTPRF RAD23B RAF1 RAG2 RALBP1 RAPGEF4 RBM15B RIPK1 RUBCN SCN3A SCN5A SEMA4G SFR1 SFRP2 SLC1A6 SLC6A14 SPIRE1 STUB1 SUN1 TMEM158 TRIM59 TRPC3 TTLL6 UBE2E2 UBE2L3 UHRF2 UMPS ZNF133 ZNF175
Column: 12864_2024_10508_MOESM4_ESM.xlsx-Sheet1-Unnamed_207

Genes (100): APOA5 CA4 CABP4 CAD CBR4 CCT6A CDK15 CDKL1 CDKL2 CDKN1C CHD5 CHORDC1 CHST10 CLK1 CLK2 COIL CRY1 CSF1R CST11 DOCK3 EBF2 ERBB4 FOXB2 FOXQ1 FOXR2 GBX2 GLTP GNA14 GRK2 GSC2 HAUS8 HEXA HEYL HLF HOXA10 HPX IKBKE IKZF5 IRF7 IRX4 KCNK13 KCNN4 KCNU1 KIAA1191 KIF21A KLHDC2 LRP4 MAP2K4 MAPK6 MAPKAP1 MARK1 MIGA2 MLH1 MMP15 MORC3 MTMR1 NAPEPLD NDFIP1 NEK9 NUP98 OAZ1 OLA1 ORAI2 P2RX5 PARK7 POLR2J POU4F3 PPARA PPM1F PRL PTPRG RALGAPA1 RANGRF RAPGEF5 RB1 RBM5 RFFL RIPK2 RNF34 RUBCNL SCN3B SCN7A SEMA5B SIN3A SLC1A7 SLC6A15 SPIRE2 SPX SYNE2 TNPO2 TRAF3IP2 TRIM69 TRPC4 TTLL7 UBE2E3 UBE2T VDR XYLT2 ZNF134 ZNF180
Column: 12864_2024_10508_MOESM4_ESM.xlsx-Sheet1-Unnamed_208

Genes (101): APOBEC1 CA5A CABS1 CAD CALB1 CALN1 CCT6A CCT6B CDK16 CDKL2 CDKL3 CDKN2B CHD6 CHST11 CHST15 CLK2 CLOCK COL1A1 CRY2 CSK CST7 DOCK4 EBF3 ERBIN FOXC1 FOXR1 GABPA GCM1 GLTPD2 GNA15 GRK3 GSX1 HCLS1 HEY1 HHEX HMX1 HOXA13 HTR3A IL1A ILKAP IRF8 IRX5 KCNK15 KCNQ1 KCNV1 KIF21B KLHDC3 KMO LRP8 MAP2K5 MAPK7 MARK1 MARK2 MIXL1 MMP16 MORC2 MORC4 MTMR10 NBR1 NDFIP2 NELL1 OAZ2 OGT OPA1 ORAI3 P2RX6 PARP1 POLR3A PPARA PPM1G PRDM16 PSPN PTPRJ RALGAPA2 RAPGEF6 RBBP8 RCC1 RIDA RNF20 ROCK1 RUFY4 SCN4A SCN8A SEMA6A SH3YL1 SIRT1 SLC23A1 SLC6A17 SPTAN1 STC1 SYNE3 TOMM70 TRAF6 TRIM7 TRPC5 TTLL9 UBE2F WBP2 WRAP53 ZNF175 ZNF219
Column: 12864_2024_10508_MOESM4_ESM.xlsx-Sheet1-Unnamed_209

Genes (99): APP CA5B CABYR CALN1 CAMK1D CAPN11 CCT6B CCT8 CDK18 CDKL3 CDKL4 CDKN2C CHD7 CHST13 CHUK CLPB CLPX COL1A2 CSE1L CSNK1A1 CST8 DOCK5 EBF4 EREG FOXD1 FOXR2 GABPB1 GCM2 GM2A GNAI1 GRK4 GTF2B HDAC6 HEY2 HIC2 HMX2 HOXA2 HTR3B IMPA1 INSR IRF9 IRX6 KCNK2 KCNQ3 KCNV2 KIF2A L2HGDH LTBP1 MAP2K6 MAPK8 MARK4 MFGE8 MLX MMP17 MORC3 MRAS MTMR12 NEDD4 NEIL1 NELL2 OBSCN ONECUT1 ORC1 OTOP1 P2RX7 PAX6 POLR3H PPP1CA PRDM16 PRDM2 PTH PTPRK RALGAPB RAPGEFL1 RBPJ RNF20 RNF34 ROCK2 SAP30L SCN5A SCN9A SEMA7A SGSM3 SIRT7 SLC23A2 SLC6A18 SNX3 SPTB STC2 TARDBP TRIM31 TRIM71 TRPC6 TUBGCP2 UBE2G2 VBP1 WIPI1 ZNF180 ZNF239
Column: 12864_2024_10508_MOESM4_ESM.xlsx-Sheet1-Unnamed_210

Genes (96): APTX CA6 CACNA1C CAMK1D CAMK1G CAPN12 CCT8 CCT8L2 CDK19 CDKL4 CDKL5 CDKN2A CER1 CHD9 CHST14 CIT CLPX CNDP1 COL2A1 CRIPTO CSF1R CSNK1D CSTL1 DOCK6 EEPD1 ERFE FOXD2 GABPA GATA2 GFI1 GNAI3 GRAMD1A GRK5 GTF2IRD1 HEYL HIF1A HIP1 HMX3 HOXA3 HVCN1 INSRR IRX1 ISCA2 JDP2 KCNK3 KCNQ5 KIF2B LDHA LTBP2 MAP3K1 MAPK8IP1 MAST1 MICALL1 MMACHC MMP19 MORC4 MSH2 MTMR14 NEIL2 NFE2 NOD2 ORC1 OTOP2 PANX1 PBXIP1 PIF1 POP1 PPP1CB PRDM2 PRDM4 PTHLH PTPRM RANBP3 RASA1 RBX1 RNF40 RPS6KA1 SBF2 SCN7A SCNN1A SFRP2 SLC24A1 SLC30A9 SLC6A19 SNX6 SPTBN1 STRN3 TCAP TRIM32 TRPC7 TUBGCP3 UBE2H UHRF1 WWP2 ZNF219 ZNF248
Column: 12864_2024_10508_MOESM4_ESM.xlsx-Sheet1-Unnamed_211

Genes (97): AR CA7 CACNA1D CAMK1G CAMK2A CAPN13 CCT8L2 CD14 CDK20 CDKL5 CENPE CFLAR CHDH CHST15 CKM CMPK1 CNDP2 COL7A1 CSF3 CSNK1G1 DOCK7 EGR1 ERMAP FAF2 FOXD3 GABPB1 GATA3 GLI1 GNAL GRAMD1B GRK7 GTF3A HHEX HIP1R HIVEP1 HNF1A HOXB1 IP6K1 IRX2 ITGAV ITGB1BP2 JUN KCNK5 KCNS3 KIF2C MAN1A1 MAP2K1 MAP3K11 MAPKAP1 MAST2 MITD1 MME MMP2 MRAS MTG1 MTMR2 NEIL3 NFE2L2 NOX4 OTOP3 OVOL2 PACSIN3 PDCD11 PEX5L PMS1 POP4 PRDM4 PRRX1 PRUNE1 PTN PTPRN RANBP3L RASA2 RELA RPL26 RPS27A RPS6KA2 SCARB2 SCN8A SCNN1B SLC24A2 SLC6A2 SMARCA4 SPTBN2 SPX SYT5 SYTL1 TCOF1 TG TRIM35 TRPM1 TUBGCP5 UBE2I XPC ZNF239 ZNF404 ZNF598
Column: 12864_2024_10508_MOESM4_ESM.xlsx-Sheet1-Unnamed_212

Genes (96): ARAF CA8 CACNA1E CAMK2A CAMK2B CAPN14 CD22 CDC34 CDK5 CENPE CFAP45 CFTR CHEK1 CHST2 CKMT2 CNBD2 CNOT4 COLEC11 CSK CSNK1G2 DOCK8 EGR3 ESM1 FOXE1 GAPDH GATA2 GATA4 GLI2 GNAO1 GRAMD1C GSK3B HIF1A HIVEP2 HNF1B HNRNPU HOXB13 IP6K2 IRX3 ITPR1 JMJD6 KCNIP3 KCNK6 KCNU1 KIF3A MACROH2A1 MAN1A2 MAP3K13 MAPK8IP2 MAPKAPK2 MAST3 MME MMP20 MORC2 MSH2 MTG2 MTMR3 NFX1 NIPBL NPM1 P2RX1 PAPLN PARP1 PER1 PIEZO1 PMS2 POP7 PRRX1 PTF1A PTP4A3 PTPRN2 PYY RANGAP1 RASA4B RNF14 RPS3A RPS6KA3 SCAMP3 SCN9A SCNN1G SDCBP SLC24A3 SLC6A20 SMARCB1 SPTBN5 STC1 TECPR1 TGFA TIAL1 TNFAIP1 TRIM39 TRPM2 UBE2J1 UNC5C ZBTB7A ZNF248 ZNF558
Column: 12864_2024_10508_MOESM4_ESM.xlsx-Sheet1-Unnamed_213

Genes (96): ARAP1 CA9 CACNA1F CAMK2B CAMK2D CAPN15 CD44 CDC42 CDK6 CFAP45 CFTR CGA CHORDC1 CHST3 CLCN3 CNNM1 COLGALT2 CORO1A CSNK1G3 CSPG4 DOCK9 EHF F11R FOXE3 GAS6 GATA3 GATA5 GLI3 GNAS GRIA1 GUCY2C HAND2 HIF1AN HLF HNRNPU HOMER2 HOXB2 IP6K3 IRX4 ITPR2 KCMF1 KCNK9 KCNV1 KDM6A KIF3B MAN1C1 MAP3K14 MAPRE1 MASTL MMP24 MREG MSH2 MTG1 MTIF2 MTMR4 NAPG NFXL1 NKD1 NR3C1 P2RX3 PARVA PAX6 PER2 PIEZO2 PRIM1 PSMC1 PTF1A PTPN12 PTPRO QRFP RAP1GAP RASAL1 RAX RNF25 RPS6KA4 RPS7 SCNN1A SDCBP2 SLC24A4 SLC6A3 SMYD1 SNAP25 SPOP SSH1 STC2 TGFB2 TJP2 TNPO2 TRIM50 TRPM3 TULP1 UBE2K UXT ZBTB8A ZNF404 ZNF599
Column: 12864_2024_10508_MOESM4_ESM.xlsx-Sheet1-Unnamed_214

Genes (95): ARAP2 CABP2 CACNA1S CAMK2D CAMK2G CAPN2 CD6 CDC42BPA CDK7 CFTR CHD1 CHM CHST4 CHUK CLCN4 CNNM2 CORIN CPOX CSNK2A2 CSTB DPM2 ELF1 F2 FOXF1 GATA4 GATA6 GLIS1 GLMN GNAT3 GRIA2 GUCY2D HDAC1 HIP1 HLX HOOK3 HOXA1 HOXB8 IPMK IRX5 KCNA1 KCNMA1 KCNV2 KDM1B KIF3C KLF10 MAP3K15 MARCKS MASP1 MELK MMP25 MSTN MTG2 MTM1 MTMR6 MYO19 NLK NLRP6 NPEPPS NR4A3 P2RX4 PBRM1 PCSK1N PGR PKD1 PRIMPOL PSMC2 PTPN2 PTPRQ RABEP1 RAP1GAP2 RASAL2 RAX RBPJ RNF6 RPS6KA5 SAMD4B SCNN1B SERPINA5 SLC24A5 SLC6A4 SRA1 SSH3 STAT2 TAL1 TGFB3 TLN2 TMC1 TRIM59 TRPM6 UBE2O USP33 VAPB ZFPM2 ZNF558 ZNF614
Column: 12864_2024_10508_MOESM4_ESM.xlsx-Sheet1-Unnamed_215

Paper: PMC11167949 (part 9 of 24)
